Paper: PMC3416794
Source: Rummagene, which extracts columns of genes from supplementary tables. Genes are given as human symbols even where the study used another organism, and not in the table's order.

Column: pone.0043120.pdf-0-POLDIP3
Genes (13): BPNT1 CDCA3 CPNE1 DPM2 GLS HP1BP3 JAGN1 MMAB OLFM1 RNFT2 SMC1A STRA6 VEGFA
